Paper: PMC12415037
Source: Rummagene, which extracts columns of genes from supplementary tables. Genes are given as human symbols even where the study used another organism, and not in the table's order.

Column: fped-13-1625449.nxml-Table_6-Gene_function
Genes (34): CD3G, IDI1, TBK1, CD247, IL10, ERLIN2, SH2D3C, SOCS3, CKAP4, PPARG, DHCR7, BCL2, SREBF2, SQLE, CISD2, IRF7, INSIG1, CST7, LDLR, IRAK2, SOCS1, CSK, CD37, TEP1, IL1R2, IL7, IL1RN, STAT1, CEBPB, SERPINB10, NFKBIA, IRAK4, MYD88, CXCL10
